Paper: PMC10887265
Source: Rummagene, which extracts columns of genes from supplementary tables. Genes are given as human symbols even where the study used another organism, and not in the table's order.

Column: JHA2-5-47.nxml-TABLE_2-Gene; JHA2-5-47.nxml-TABLE_3-Gene
Genes (5): SBNO1, ABCA6, STXBP5, MAP1A, VWF

Column: JHA2-5-47-s001.xlsx-Sup_Table_1-Unnamed_3; JHA2-5-47-s001.xlsx-Sup_Table_2-Unnamed_3
Genes (43): GP6, QSER1, GIPR, CSRNP1, FUT2, EPHA3, BCOR, TENT5C, RCOR1, CYP27C1, CALCRL, SEC31A, RFX2, ZMIZ1, STXBP5, HSD3B7, VWF, SH2B3, SBNO1, MECOM, ST3GAL4, ZFPM1, CPS1, PEPD, SERPINE2, A4GALT, TRIM58, MAP1A, NUGGC, F10, COPZ1, F9, ABCA6, PLCE1, LNPEP, SYN3, C4BPA, ARHGAP24, ILRUN, PROS1, CATSPERB, SCARA5, MYRF

Column: JHA2-5-47-s001.xlsx-Sup_Table_3-Unnamed_3
Genes (50): TRIM58, PLCE1, CATSPERB, MECOM, PLCG2, ST3GAL4, SBNO1, GRK5, PEPD, ILRUN, MYRF, RCOR1, COPZ1, QSER1, F9, HSD3B7, SERPINE2, EPHA3, SH2B3, SYN3, SEC31A, STXBP5, CPS1, CALCRL, RFX2, SMG6, GP6, ABCA6, MAP1A, C4BPA, A4GALT, MPHOSPH9, GIPR, CSRNP1, TENT5C, BCOR, NUGGC, ARHGAP24, VWF, SCARA5, F10, FUT2, PROS1, ZMIZ1, CYP27C1, ARID4A, PLEK, LNPEP, ZFPM1, EIF5A
